Paper: PMC5363549
Source: Rummagene, which extracts columns of genes from supplementary tables. Genes are given as human symbols even where the study used another organism, and not in the table's order.

Column: oncotarget-07-76779.nxml--Gene_Symbol
Caption: and HaCaT-IKKα skin equivalents (10 days). Total number of overexpressed and repressed genes was 1**2**  Genes differentially expressed in the HaCat-IKKα skin equivalents (for a complete list, see Supplementary inf, Table 1BC047651MPPED2CLDN8OLFM4IL33SEPP1SOX2PLA2G2ANTRK2CXCL14MMP12FYBCHRM3SESN3PCDH7CD36MECOMREEP1GABBR1 /// UBD–PLATSCGB1A1VAV3MMP13KRT19FGFR2UCP2EDIL3PPM1LCTSHSLFN12PLEKHH2ITGB6 /// LOC100505984PGM2L1LGR4RAB30CATSEMA6DTNC
Genes (43): ZNF83, RHCG, SPRR3, MX1, BEX2, SPINK7, IFI44L, CAPN14, UPP1, SPRR2G, CEACAM6, NAV3, CNFN, SLC5A1, DHRS9, A2ML1, SCEL, LCN2, CDSN, ABCA12, SBSN, ALOX15B, CEACAM7, ALOX12B, COXFA4L3, CALB1, CRCT1, KRT23, DPP4, SLC6A14, CCNA1, LCE3D, SPRR2B, VSIG10L, BMP6, CWH43, SH3KBP1, ADAMTS5, PRR9, EREG, CEACAM5, HSPB8, AOC1

Column: oncotarget-07-76779.nxml--Gene_Symbol_1
Genes (35): SESN3, FYB1, PLAT, PLEKHH2, MPPED2, TNC, CD36, CXCL14, MMP12, CHRM3, PCDH7, RAB30, SCGB1A1, PGM2L1, SLFN12, PLA2G2A, UCP2, CLDN8, NTRK2, FGFR2, LGR4, MMP13, SOX2, OLFM4, IL33, SELENOP, KRT19, EDIL3, CTSH, SEMA6D, CAT, MECOM, REEP1, VAV3, PPM1L
